Paper: PMC8415228
Source: Rummagene, which extracts columns of genes from supplementary tables. Genes are given as human symbols even where the study used another organism, and not in the table's order.

Column: Table_8.XLSX-Table_S8-Supplementay_table_S8_Significantly_correlated_genes_within_the_1q21_region_involved_in_the_response_to_protesome_inhibitors
Caption: the top list of PI-correlated genes, in comparison to other genes with 1q21 region (**Supplementary Table 8**)  Click here for additional data file
Genes (14): THEM4 FLAD1 S100A8 S100A12 S100A10 S100A16 NBPF19 S100A9 AQP10 FLG2 FCGR1A ATP8B2 RUMY3 GJA5

Column: Table_7.XLSX-Table_S7-Unnamed_1
Caption: S100A8 and S100A9 proteins negatively correlated with bortezomib and panobinostat sensitivity (Figure 4C and **Supplementary Table 7**)  Click here for additional data file
Genes (8): S100A6 S100A12 S100A8 S100P S100A11 S100A9 S100A10 S100A4

Column: fcell-09-723016.nxml--Unnamed_0; Table_6.XLSX-Table_S6-Unnamed_1
Caption: correlation coefficient around 0.5 and false discovery rate (FDR) < 0.05 (Figures 4A,B and **Supplementary Table 6**)  Click here for additional data file
Genes (8): S100A13 S100A12 S100A9 S100A10 S100A6 S100A8 S100A11 S100A4

Column: Table_3.xlsx-Table_S3-Supplementary_table_S3_Statistical_overview_of_S100_copy_number_variations_with_patient_outcome_in_the_FIMM_dataset_n_168
Caption: significantly correlated with poor overall survival in MM patients from our internal (FIMM) dataset (**Supplementary Table 3**)  Click here for additional data file
Genes (16): S100A13 S100A8 S100A2 S100A4 S100A11 S100A12 S100A16 S100A14 S100A3 S100A9 S100A1 S100A10 S100A7A S100A7 S100A6 S100A5
